Paper: PMC13735097
Gene lists read by software from the paper's tables and supplementary files (Rummagene). Names were converted to human gene symbols, whatever the organism studied; row order is not kept.

Column: v1.xml-Table_II-Unnamed_0
Genes (93): PDK4, ZFP69B, SLC2A1, ZFP36, LCN2, CAPG, ZEB1, TFRC, DDIT4, DUSP1, CYGB, KIF20A, PARP1, ARRDC3, CAV1, DPP4, CGAS, JUN, AKR1C1, TP63, LIFR, MEF2C, HBA1, TXNIP, CREB5, TSC22D3, AKR1C3, KLF2, TRIB3, RARRES2, ALB, ACSL1, HSD17B11, MYCN, RRM2, ANO6, ACSF2, PRDX1, CDCA3, PSAT1, PLIN4, CA9, ALOX15B, AIFM2, AKR1C2, FABP4, CDO1, CIRBP, ACO1, SLC2A6, IL6, GALNT14, ATF3, ACADSB, FADS2, CDKN2A, MMD, SLC7A11, HCAR1, ANGPTL7, TF, CDC25A, NR5A2, DDR2, PTEN, SLC7A5, NR4A1, PANX2, AR, BEX1, SCD, ELOVL5, YAP1, MYB, SRC, GJA1, IDH2, STMN1, SLC40A1, AURKA, NEDD4, SLC39A7, MMP13, TLR4, SNCA, HELLS, EGFR, EZH2, GPX2, CHAC1, TRIM46, PARP3, XBP1
